Source: Rummagene, which extracts columns of genes from supplementary tables. Genes are given as human symbols even where the study used another organism, and not in the table's order.

Genes (19): APC ARID1A BCOR CDK12 DUSP2 EPHA5 EPOR GRIN2A H3C2 HDAC1 IGF1R KDM6A MAP2K1 MEF2C MET MYC PIK3CG ROBO3 ZRSR2
Column: Table_1.xlsx-Sheet1-GENE
Caption: Click here for additional data file

Paper: PMC8685210
